Paper: PMC11374810
Gene lists read by software from the paper's tables and supplementary files (Rummagene). Names were converted to human gene symbols, whatever the organism studied; row order is not kept.

Column: 41467_2024_52049_MOESM4_ESM.xlsx-VPS4_interactome-Gene
Genes (97): SH3PXD2B, CHMP1B, EPHA2, TES, ALDH16A1, ENO1, EIF3L, TOM1, IREB2, ALG5, UBE2N, EIF3B, CYP51A1, CHMP5, LANCL2, HLA-C, ATG4B, RAB3GAP1, HSPB1, RAB10, FKBP1A, NR3C1, RPLP2, NDUFAF7, IST1, EIF3I, STXBP3, VPS9D1, TFRC, SDCBP, CALCOCO1, S100A11, VTA1, PIP4P1, FRA10AC1, TGM2, SCD, MT1F, LIMS1, SLC7A11, GLRX, PHKG2, NEDD4L, NSF, PSMC5, ERO1A, S100A6, ANTXR1, UPP1, CRYAB, CHMP2A, RAB7A, CSNK1E, RRM2B, ACO1, C5orf15, FAS, STX17, CAMK2D, PSMD2, NCK1, CISD2, APP, PPA2, PRPF38A, VPS28, CHMP2B, PSMD11, CHMP4B, BAG6, DVL2, ATOX1, GNAI2, LRCH4, TMEM59, STAT5A, CDK4, FKBP11, CYLD, RNF126, USP8, HMGCS1, CLK3, DIP2B, CAPZA2, SQLE, DNMBP, OPTN, RAB1B, TJP2, CAMKMT, PSMD7, CAP1, EXOSC9, BCAS3, CALCOCO2, ESYT1
